Paper: PMC3316541
Gene lists read by software from the paper's tables and supplementary files (Rummagene). Names were converted to human gene symbols, whatever the organism studied; row order is not kept.

Column: pone.0032470.s005.docx-1-B_List_of_up-regulated_genes_53_in_testicular_polysomes_of_GRTH_KO_compared_to_wild_type_mice_1
Caption: the entire mouse genome (Affymetrix 430.20), 307 genes were found to be significantly down-regulated (**Table S1A**)  Differentially regulated genes in testicular polysomes of GRTH KO compared to wild type mice. A. List of down-regulated genes (307) in testicular polysomes of GRTH−/− compared to wild type mice. B. List of up-regulated genes (53) in testicular polysomes of GRTH−/− compared to wild type mice.(DOCX)  Click here for additional data file
Genes (50): ADGRL1, AGT, ANGPTL2, APLP1, AQP2, AQP5, ARF3, ASPRV1, ATP1B2, CCND2, CREB3L1, DDR1, DHCR7, FABP5, FADS1, FOXP4, FXYD1, GADD45B, GLRX, GSK3A, HTRA1, HYOU1, IGFBP3, IL17RA, LBH, LIPG, LRRC61, LSR, LY6E, MBNL2, MPZL2, OSR2, PLD3, POLR2A, RAMP1, RBP1, ROBO4, RUSC2, S100A10, S100A11, SCAF1, SDC4, SLC7A8, SLN, SPOCK2, SULT1E1, TIMP1, TKT, TMEM109, TNFRSF12A

Column: pone.0032470.s010.docx-1-B_List_of_up-regulated_genes_155_in_Leydig_cells_of_GRTH_KO_compared_to_wild_type_adult_mice_1
Caption: and 144 mRNAs down-regulated and 155 up-regulated in Leydig cells of KO versus WT (**Table S6A**)  Differentially regulated genes in Leydig cells of GRTH KO compared to wild type adult mice. A. List of down-regulated genes (144) in Leydig cells of GRTH−/− compared to wild type mice. B. List of down-regulated genes (155) in Leydig cells of GRTH−/− compared to wild type mice.(DOCX)  Click here for additional data file
Genes (132): ABCA1, ABI3BP, ACAA2, ACADL, ACO1, ADH1C, AMACR, ANGPTL2, ANXA4, APOC1, ASPRV1, BCAT2, BCKDHB, BDH1, C16orf89, CCDC80, CCL8, CD200, CD52, CD74, CEBPB, CERS4, CMBL, CMTM3, CNN3, COL11A1, COL4A1, CSMD1, CTSC, CTSH, CXCL2, CYP21A2, CYP2C18, DAPK1, DPYD, ECHS1, EFEMP1, EPB41L1, FABP5, FCGR2A, FETUB, FMO1, G0S2, GADD45B, GDPD3, GLRX, GNMT, GPT2, H1-2, HAO2, HLA-C, HLA-DQA1, HMGCS2, HSD17B11, HSD17B12, HSD17B3, HSD3B2, HSPB8, IER3, IL17RB, IL1R1, ITGB1, KCNK3, KLF15, KLHL14, KRT14, LBP, LMO1, LOXL2, LRG1, LRRN1, LY6D, LY6E, MAN1A1, MEOX1, NCEH1, NEDD4, NHERF2, NKAIN4, OLFM1, OSR2, PAM, PCDHB3, PGBD5, PHYH, PKIA, PLIN5, PLPP3, PTCHD3, PTGIS, PTPRO, RARRES1, REN, REST, RGS2, SCD, SDC1, SEC23IP, SERPINA3, SERPINB1, SERPINF1, SERPING1, SLC26A11, SLC38A1, SLC47A1, SLN, SORL1, SPDEF, SPINK4, STAG2, SULT1E1, SUSD3, SYN2, TESC, THRSP, TMBIM1, TMEM176A, TMEM45A, TMLHE, TNFAIP8, TRA2B, TSPAN15, TSPAN4, TTC7B, TWSG1, UGT3A2, VAV2, VCAM1, VGLL3, YIPF6, YWHAG, ZNF292
